Paper: PMC13355314
Source: Rummagene, which extracts columns of genes from supplementary tables. Genes are given as human symbols even where the study used another organism, and not in the table's order.

Column: NIHMS2193156-supplement-Source_Data_Figs__1_and_3_5_and_Extended_Data_Figs__1_and_4_10.xlsx-1C_Volcano_Plot-Gene; 41589_2026_2182_MOESM4_ESM.xlsx-1C_Volcano_Plot-Gene
Genes (710): ABTB1, AHR, AIRE, AMBRA1, AMFR, ANAPC1, ANAPC10, ANAPC11, ANAPC13, ANAPC2, ANAPC4, ANAPC5, ANAPC7, ANKIB1, AREL1, ARIH1, ARIH2, ARK2C, ARNT, ASB1, ASB10, ASB11, ASB12, ASB13, ASB14, ASB15, ASB16, ASB17, ASB18, ASB2, ASB3, ASB4, ASB5, ASB6, ASB7, ASB8, ASB9, ATG10, ATG16L1, ATG3, ATXN3, ATXN3L, AURKA, BACH1, BACH2, BAP1, BARD1, BCL6B, BFAR, BIRC2, BIRC3, BIRC6, BIRC7, BMI1, BRAP, BRCA1, BRCC3, BRWD1, BTBD1, BTRC, CADPS2, CBL, CBLB, CBLC, CBLL1, CBLL2, CBX4, CCIN, CCNB1IP1, CCNF, CDC16, CDC20, CDC23, CDC26, CDC27, CDC34, CDCA3, CHFR, CIAO1, CISH, CNOT4, COP1, COPS5, CORO7, CRBN, CREBBP, CSH1, CUL1, CUL2, CUL3, CUL4A, CUL4B, CUL5, CUL7, CUL9, CYLC2, CYLD, DAZ2, DCAF1, DCAF10, DCAF11, DCAF12, DCAF13, DCAF15, DCAF16, DCAF17, DCAF4, DCAF5, DCAF6, DCAF7, DCAF8, DCUN1D1, DCUN1D2, DCUN1D3, DDB1, DDB2, DTL, DTX1, DTX2, DTX3, DTX3L, DTX4, DZIP3, E4F1, EED, ELOB, ELOC, ENC1, EP300, ERCC8, F9, FANCL, FBH1, FBXL12, FBXL14, FBXL15, FBXL19, FBXL2, FBXL3, FBXL4, FBXL5, FBXL6, FBXL7, FBXL8, FBXO10, FBXO11, FBXO17, FBXO2, FBXO21, FBXO22, FBXO24, FBXO25, FBXO27, FBXO3, FBXO30, FBXO31, FBXO32, FBXO33, FBXO4, FBXO40, FBXO42, FBXO44, FBXO45, FBXO6, FBXO7, FBXO8, FBXO9, FBXW10, FBXW11, FBXW2, FBXW5, FBXW7, FBXW8, FEM1B, FOXD4L4, FUS, FZR1, G2E3, GAN, GNB2, GPR50, GRWD1, HACE1, HDAC4, HECTD1, HECTD2, HECTD3, HECTD4, HECW1, HECW2, HERC1, HERC2, HERC3, HERC4, HERC5, HERC6, HLTF, HOXB4, HUWE1, IFNA10, IRAK1, IRAK4, IRF2BP1, IRF2BPL, ITCH, JOSD1, JOSD2, KAT2B, KATNB1, KBTBD11, KBTBD12, KBTBD13, KBTBD2, KBTBD3, KBTBD6, KBTBD7, KBTBD8, KCMF1, KCTD10, KCTD11, KCTD13, KCTD21, KCTD5, KCTD6, KDM2B, KEAP1, KLHL1, KLHL10, KLHL12, KLHL13, KLHL14, KLHL15, KLHL17, KLHL18, KLHL2, KLHL20, KLHL21, KLHL22, KLHL23, KLHL24, KLHL25, KLHL26, KLHL27, KLHL28, KLHL29, KLHL3, KLHL30, KLHL31, KLHL32, KLHL34, KLHL36, KLHL38, KLHL4, KLHL41, KLHL42, KLHL5, KLHL7, KLHL8, KLHL9, LITAF, LNX1, LONRF1, LRR1, LRRC41, LRSAM1, LTN1, MAGEA6, MAGEB4, MALT1, MAP3K1, MARCHF1, MARCHF10, MARCHF11, MARCHF2, MARCHF3, MARCHF4, MARCHF5, MARCHF6, MARCHF7, MARCHF8, MARCHF9, MBD3L1, MDM2, MDM4, MED8, MEX3C, MGRN1, MIB1, MIB2, MID1, MID2, MKRN1, MKRN2, MKRN3, MNAT1, MPND, MSL2, MUL1, MYC, MYCBP2, MYLIP, MYSM1, NACC1, NAE1, NANOGNB, NEDD4, NEDD4L, NEURL1, NEURL1B, NEURL2, NEURL3, NFX1, NHLRC1, NLE1, NOSIP, NSMCE1, NSMCE2, NUP43, OSTM1, OTUB1, OTUB2, OTUD1, OTUD4, OTUD5, OTUD6A, OTUD6B, OTUD7A, OTUD7B, OTULIN, PAFAH1B1, PARP11, PCGF1, PCGF2, PDE4D, PDLIM2, PDZRN3, PDZRN4, PELI1, PELI2, PELI3, PEX10, PEX12, PEX2, PHIP, PIAS1, PIAS2, PIAS3, PIAS4, PJA1, PJA2, PML, POC1B, PPIL2, PPM1D, PRC1, PRKN, PRPF19, PSMD14, PWP1, RAB40A, RAB40B, RAB40C, RABGEF1, RACK1, RAD18, RAG1, RANBP2, RASD2, RBBP4, RBBP5, RBBP6, RBBP7, RBCK1, RBX1, RC3H1, RC3H2, RCBTB1, RCHY1, RFFL, RFPL4A, RFWD3, RHOBTB1, RHOBTB2, RHOBTB3, RICTOR, RING1, RLIM, RMND5B, RNF10, RNF103, RNF11, RNF111, RNF113A, RNF113B, RNF114, RNF115, RNF121, RNF122, RNF123, RNF125, RNF126, RNF128, RNF13, RNF130, RNF133, RNF135, RNF138, RNF139, RNF14, RNF141, RNF144A, RNF144B, RNF145, RNF146, RNF149, RNF150, RNF151, RNF152, RNF166, RNF167, RNF168, RNF169, RNF170, RNF175, RNF180, RNF181, RNF182, RNF185, RNF186, RNF187, RNF19A, RNF19B, RNF2, RNF20, RNF208, RNF213, RNF216, RNF217, RNF220, RNF24, RNF25, RNF26, RNF31, RNF34, RNF38, RNF4, RNF40, RNF41, RNF43, RNF44, RNF5, RNF6, RNF7, RNF8, RNFT1, RPL12, RPL14, RPL18, RPL19, RPL24, RPL27, RPL3, RPL37, RPL4, RPL7, RWDD3, SART1, SH3RF1, SH3RF2, SH3RF3, SHPRH, SIAH1, SIAH2, SKIC8, SKP2, SMU1, SMURF1, SMURF2, SNRNP40, SOCS1, SOCS2, SOCS3, SOCS4, SOCS5, SOCS6, SOCS7, SPOP, SPSB1, SPSB2, SPSB3, SPSB4, STAMBP, STAMBPL1, STC1, STUB1, SYVN1, TAF1D, TBL1X, TBL1XR1, TLE1, TLE2, TLE3, TMF1, TNFAIP1, TNFAIP3, TOPORS, TRAF2, TRAF3, TRAF3IP2, TRAF4, TRAF5, TRAF6, TRAF7, TRAIP, TRIM11, TRIM13, TRIM15, TRIM17, TRIM2, TRIM21, TRIM22, TRIM23, TRIM24, TRIM25, TRIM26, TRIM27, TRIM28, TRIM3, TRIM31, TRIM32, TRIM33, TRIM34, TRIM35, TRIM36, TRIM37, TRIM38, TRIM39, TRIM4, TRIM40, TRIM41, TRIM43B, TRIM45, TRIM46, TRIM47, TRIM5, TRIM50, TRIM51, TRIM54, TRIM56, TRIM58, TRIM59, TRIM6, TRIM62, TRIM63, TRIM65, TRIM68, TRIM69, TRIM71, TRIM72, TRIM73, TRIM74, TRIM8, TRIM9, TRIML1, TRIML2, TRIP12, TRPC4AP, TSG101, TTC3, TULP4, UBA3, UBAC1, UBE2A, UBE2B, UBE2C, UBE2D1, UBE2D2, UBE2D3, UBE2D4, UBE2E1, UBE2E2, UBE2E3, UBE2F, UBE2G1, UBE2G2, UBE2H, UBE2I, UBE2J1, UBE2J2, UBE2K, UBE2L3, UBE2L6, UBE2M, UBE2N, UBE2O, UBE2Q1, UBE2Q2, UBE2QL1, UBE2R2, UBE2S, UBE2T, UBE2U, UBE2V1, UBE2V2, UBE2W, UBE2Z, UBE3A, UBE3B, UBE3C, UBE3D, UBE4A, UBE4B, UBOX5, UBR1, UBR2, UBR3, UBR4, UBR5, UBR7, UCHL1, UCHL3, UCHL5, UEVLD, UFC1, UFL1, UHRF1, UHRF2, UNKL, USP1, USP10, USP11, USP12, USP13, USP14, USP15, USP16, USP17L2, USP17L26, USP19, USP2, USP20, USP21, USP22, USP24, USP25, USP26, USP28, USP29, USP3, USP30, USP31, USP32, USP33, USP34, USP35, USP36, USP37, USP38, USP4, USP40, USP42, USP43, USP44, USP45, USP46, USP47, USP48, USP49, USP5, USP50, USP51, USP54, USP6, USP7, USP8, USP9X, USP9Y, USPL1, VCPIP1, VHL, VPS18, VPS41, WDR12, WDR26, WDR5, WDR53, WDR59, WDR5B, WDR76, WDR82, WDSUB1, WDTC1, WSB1, WSB2, WWP1, WWP2, XIAP, YOD1, ZBTB16, ZBTB18, ZC3HC1, ZFP91, ZMIZ1, ZMIZ2, ZNRF1, ZNRF2, ZNRF3, ZNRF4, ZRANB1, ZSWIM2
